Source: Rummagene, which extracts columns of genes from supplementary tables. Genes are given as human symbols even where the study used another organism, and not in the table's order.

Genes (123): PMS1, DDB1, EXO1, UBE2A, POLL, UNG, ERCC1, MNAT1, PARP3, RFC3, CCNO, RUVBL2, ASF1A, APEX1, CIB1, RAD9A, ERCC5, XPC, ERCC3, SMC1A, HMGB1, POLE, POLH, TREX2, RAD54B, MSH2, IGHMBP2, PMS2, HMGB2, GADD45G, DDB2, RAD50, NHEJ1, RBBP8, TP73, CSNK1E, UBE2V1, LIG4, MSH3, BRCA1, RAD1, POLQ, PRKCG, PARP1, MLH1, LIG1, KAT5, ERCC8, POLE2, RAD23B, TP53, REV1, UBE2B, FANCA, ATM, XAB2, MUTYH, SOD1, CDKN2D, HUS1, RECQL5, CEBPG, RAD54L, RPAIN, RAD51, BTG2, PNKP, RAD23A, FEN1, SUMO1, FANCG, ALKBH1, GADD45A, ATP23, UBE2N, ERCC6, CSNK1D, NTHL1, XRCC2, MRE11, SETX, BLM, RAD21, FANCC, MMS19, UVRAG, RAD51C, XRCC3, RECQL, GTF2H4, OGG1, RPA1, XRCC6, LIG3, XRCC4, POLA1, RAD51B, POLI, UBE2V2, ATXN3, ERCC4, GTF2H1, ATRX, SMUG1, WRNIP1, TDG, RECQL4, MSH5, POLD1, APTX, BRCA2, ABL1, ERCC2, MPG, RAD17, MSH6, TNP1, RAD52, POLG, NBN, ATR, VCP, UPF1
Column: ADVS-12-e17528-s002.xlsx-S6-Supplementary_table_6_List_of_human_genesets

Genes (205): NRP2, PCDH1, RAB7A, H2AJ, TFDP2, ARNT, ADSL, MECOM, PCYT2, COL17A1, PTPRCAP, RIT2, GTF3C4, PHF3, DOCK2, CEPT1, HNRNPD, PDE3A, EFNB3, HIBADH, MITF, UBR2, CXADR, CRABP2, DLX4, SLC9A6, EGFR, PTGFRN, ITIH2, LIPC, DSC2, ENPP5, HCLS1, MPP3, PPOX, GSTA2, SP140, BAP1, SLC30A5, PPP1R12C, EIF4A1, IGFBP1, RUFY3, MSX2, IL1R1, ATP7A, GCLC, ADAM12, CTNND1, ADAM11, FRZB, KIFC1, CXCR4, POFUT1, CHL1, RBM6, CNKSR1, LRRFIP2, WNT5A, RBBP6, LDHD, SEC23A, CKS2, ERCC5, PDE4DIP, DIS3, FOLH1, KIF14, MYO5B, ELF4, SP3, RAB9A, STAT3, MMP7, SKAP1, GDF11, NDEL1, LIG4, TCEA2, PPP3CA, HNMT, CCL13, TIE1, RBM5, ROPN1L, INSL4, SLC1A3, CD8A, DNALI1, SGPL1, PRG2, EVI2A, GNPNAT1, SCD, PTH, C3AR1, LRP1, GM2A, BDH2, PFN1, MGAT2, MYB, RPS6KB1, HOXD9, DCTD, POLR2A, CYP19A1, AVPR1A, DDX18, ARNT2, SIRT5, EPHA1, RAB1B, BCL2L2, HNRNPC, RBP4, RPS6KA3, HLA-DQB1, SOX9, SYNC, FAN1, SIAH1, ITPKB, PCSK5, GGA3, CTDSPL, DAB2, ASMTL, THOC1, VASP, NCOR1, HPCA, NFYB, QPCT, CHRNE, VCAM1, PDHA1, LCP2, RBM3, CYP39A1, LINS1, ALDH8A1, SMAD4, LRBA, KCNK1, IL18R1, FBLN1, PDCD2, AHCY, MTA1, USP1, PRLR, AKAP6, ATF7, FADS1, MEF2C, SOX7, DCT, PTPRK, CACNA1I, ADH6, GYPB, DBT, ENTPD1, ABCC1, SEC22A, CYBB, PTPRN2, EML4, PDCD10, NRK, SYK, IL16, CYB5A, DUSP5, SLC6A12, ATP5MJ, MET, ZNF507, AP1G1, SLCO2A1, ATP6V0B, HBEGF, RAB6A, TOPBP1, NRCAM, CCL28, PLCL1, FUT4, MAST2, APPBP2, C1QTNF6, CYBRD1, HSF2, HELZ, TRAF6, PHLDA1, RNF168, UBE2N, PLD6, CHRNA7, ATP6V0A1, STAT5B, SLC6A1, ADAMTS3
Column: ADVS-12-e17528-s002.xlsx-S6-Unnamed_1

Genes (118): PKD2, QKI, MYH9, ADAM12, FTH1, EIF3A, NPC2, ACTG1, AKAP12, ANXA3, H3-5, MT-ATP6, TACO1, DDX3X, LPL, COL4A2, MYL6, YWHAZ, TIMP3, COL5A2, ACTN1, CAMK1D, CALM1, CLIP4, ITGB6, PCSK5, THBS1, FTL, CMSS1, ZBTB16, PABPC3, KRT8, IL4R, MT1G, S100A11, ACTN4, SLC39A8, CALM2, H3-3B, F3, TPM4, SPACA6, HNRNPF, LGALS3, GPX3, EEF1A1, S100A6, CALD1, LARS2, ITGA5, PABPC1, SEMA7A, PPP1R2, PAPPA, SERINC3, MT-ND1, ICAM1, CLDN5, FN1, FMNL2, EIF1, RGCC, LMO7, ANO1, MSN, VCAN, SERBP1, CLIC4, ISM1, PDGFRA, AHNAK, HNRNPU, RRAS2, ADAMTS9, GAS7, LAMC2, TPT1, VMP1, TEAD1, ZNF697, GPRC5A, BCL2L1, PPP1R2B, EIF4G1, MGP, FKBP1C, LYVE1, RTN4, CD9, DSTN, EMP1, PI15, FLNB, COL4A1, CD63, ITGA3, SLC39A14, GCLC, B4GALT1, SERPINE1, OSMR, KRT7, PLXNA2, NUCLEOLIN, FKBP5, WFDC2, FKBP1A, ACTB, PKM, TNC, ELN, ERRFI1, ITGB1, CD93, CTSH, FBXL5, GSR, KALRN
Column: ADVS-12-e17528-s002.xlsx-S6-Unnamed_2

Genes (156): MRE11, CXCL8, HLA-C, SERPINE1, CDKN1A, CALM3, AKT2, CCNE2, MAP2K1, HIPK1, ATM, RELA, HRAS, CAPN1, RAD50, ATR, ETS1, ITPR1, RBBP4, SMAD2, PIK3CA, RAF1, MYC, IGFBP3, CACNA1D, PPP3CC, CCND1, SLC25A31, BTRC, KRAS, ZFP36L1, PPP1CC, CCNA1, MAP2K2, RHEB, CDK4, NRAS, RAD1, NFATC2, CALM2, NFKB1, MAPK14, TGFB1, CHEK1, MAPK13, CCNB3, ZFP36L2, MAPK3, AKT1, MAPK1, VDAC1, PPP3CB, MYBL2, PPP3CA, TSC1, LIN54, LIN52, FBXW11, MDM2, CCNB2, MAP2K6, KIR2DL4, E2F5, GADD45A, HIPK4, FOXO1, E2F2, MAP2K3, PIK3R1, RAD9B, CHEK2, PTEN, GADD45G, MCU, TGFBR1, HLA-A, MAPK11, CCNA2, HIPK3, IL6, TGFB2, HUS1, NFATC3, CDKN2A, LIN9, PIK3R2, CDKN2B, CCND3, MAPKAPK2, CAPN2, PPP1CA, RRAS, VDAC3, PPP3R1, RBL1, CCNB1, CDK1, FOXM1, TRPV4, RAD9A, E2F4, SLC25A5, TP53, IL1A, CCNE1, PPP3R2, CDC25A, CALML6, MTOR, ITPR2, CCND2, MAPK12, AKT3, ITPR3, MRAS, SQSTM1, EIF4EBP1, HLA-G, PPP1CB, E2F1, CALML3, PIK3CD, NFATC4, RRAS2, RBL2, CDK2, LIN37, PPID, NFATC1, TRPM7, PIK3CB, FOXO3, TSC2, CALM1, HLA-E, HLA-B, SLC25A6, TGFBR2, PIK3R3, SMAD3, GADD45B, HLA-F, CDK6, NBN, VDAC2, CALML5, SIRT1, HIPK2, E2F3, TGFB3, CALML4, SLC25A4, RB1, TRAF3IP2, GATA4, RASSF5
Column: ADVS-12-e17528-s002.xlsx-S6-Unnamed_3

Genes (42): GPX4, HMOX1, SLC3A2, TF, SLC11A2, TP53, ACSL3, LPCAT3, ACSL4, STEAP3, ACSL5, MAP1LC3A, MAP1LC3C, PCBP1, CYBB, SLC7A11, TFRC, NCOA4, ALOX15, GSS, ATG7, FTL, PRNP, ACSL6, VDAC2, SLC39A8, FTH1, GCLM, SAT2, ACSL1, CP, MAP1LC3B, MAP1LC3BP1, PCBP2, SAT1, SLC39A14, ATG5, FTMT, VDAC3, SLC40A1, MAP1LC3B2, GCLC
Column: ADVS-12-e17528-s002.xlsx-S6-Unnamed_4

Genes (475): H2BC12, PHC2, PIK3CA, SELENON, EHF, RASSF1, TNIK, ELN, H3C8, CIP2A, ETS2, PGD, TXN, CBX4, FGFR2, RBP2, ANAPC2, SMAD7, SOD2, ANAPC10, ILF3, ID1, YY1, TNRC6A, PARP1, TRIM10, HYOU1, CDKN2B, SRSF1, AGO3, EEF1A1, TBX3, H3C4, FANCD2, MAP2K4, MAPKAPK5, TWIST1, H2AC4, H2BC12L, ABCA1, H2AC8, TNRC6B, TBX2, NR1H2, CAVIN1, LMNA, TERF2, MAP3K1, RBX1, TERF1, CDKN2A, EWSR1, NTN4, H4C11, AGO1, IGF1, POU2F1, ABI3BP, TNF, SMAD5, NBN, SMARCB1, WNT16, MOV10, KCNJ12, JDP2, IFNG, ITGB4, MAD2L1, MXD1, RING1, CCNA1, CRTC2, RXRB, PRG2, RBBP4, TP73, MYC, SMAD1, H3C13, ESR2, DNMT3A, H2AX, STAT3, RNASET2, SIRT6, IGFBP3, MCM3AP, H2AC14, SMAD4, ACD, H2BC13, BRAF, AURKB, NINJ1, OPA1, H2BC14, IL6, MAML1, MSN, PCNA, ASS1, CCNE1, GSK3B, IFI16, H3C3, CYP3A4, SRSF3, SP1, MAPK10, SCMH1, MAP2K1, EREG, TERF2IP, RECQL4, EEF1B2, NOX4, PNPT1, PLAUR, CDC23, BUB1B, ANAPC1, ZBTB7A, H3C6, BCL2, RAN, CALCA, SPINT2, CEBPB, DKC1, TINF2, MAPK11, TOPBP1, CLU, RHOA, PHB1, HIF1A, HJURP, PIAS4, CABIN1, H3C7, H3C1, SENP1, ERBB2, CCND1, ANAPC5, H3-3A, ERRFI1, DKK1, AGR2, PTEN, TADA3, PRL, H3C12, MDM2, EIF5A, RPS6KA6, IDH1, TP63, SMARCA2, MRE11, SMURF2, H2AC7, ZMAT3, PRKCI, HSPA5, IGFBP1, IRF7, TSC22D1, PPP1R13B, MAGEA2, SNAI1, BIRC5, H4C8, CXCR2, CDK4, PSMB5, DUSP4, PRKDC, RBL2, PRKAA2, RPS6KA2, ERGIC2, FOXO1, ATF7IP, CALR, MYBL2, IRF3, NAMPT, ASF1A, AGER, ANAPC4, EHMT2, SMAD2, HMGA1, RNF2, MORC3, PML, H4C14, CPEB1, IL15, UBE3A, FOXM1, H3-3B, H2BC11, ZNF148, PSMD14, H2BC17, HEPACAM, KRAS, MAPK9, IL4, E2F2, RPS6KA1, BMAL1, MAD2L1BP, BUB1, CDKN2AIP, CTNNAL1, HRAS, ETS1, MCL1, YBX1, H4C13, MAP2K7, HSPA1A, UBE2E1, H4C4, NEK6, IRF5, ANAPC7, H4C3, RNF114, TCF3, TAGLN, UBE2D1, MMP7, RRM2, SKIL, HSPA9, SHC1, DPY30, H4C15, CDC16, IGF1R, UBA52, H4C6, NDRG1, E2F3, MAP2K3, TGFB2, MAPK3, MINK1, NFKB1, KRT5, H2BC9, CDKN1A, H2AC6, CBX6, APEX1, NSMCE2, UBB, PPARD, PLK1, PDGFB, MAPK14, LMNB1, HELLS, E2F1, S100A6, G6PD, H2BC26, EGR1, JUN, RAC1, ACKR1, UBN1, MAPK1, HNRNPA1, IL21, IGFBP5, SMAD6, H3C10, H4C2, CBX8, UHRF1, E2F7, TGFB1, PBRM1, H2BC15, RPL5, WNT5A, H3-4, LGALS9, RBM38, CDC27, H2BC21, HDAC1, BCL2L11, MAPKAPK2, AKT1, FGF2, H2BC1, TYMS, CDK1, FOS, RPS27A, AGO4, H2AC18, ANXA5, H2BC5, SIRT1, UBE2C, SOX5, TP53, FZR1, IDO1, RELA, TFDP1, DEK, BTG3, ENG, RPS6KA3, HAVCR2, CNOT6L, EED, EHMT1, CTSZ, ATM, FOXA1, CDKN2D, BMI1, ID2, TNRC6C, EGFR, TERT, STAT6, H3C2, CDC26, H4C9, GUCY2C, NPTXR, H2AB1, EP400, PLA2R1, KIR2DL4, SMAD9, H4C1, TNFSF13, CDKN2C, PPARG, PROX1, B3GAT1, SLC13A3, GNAO1, DNAJC2, AGO2, CDKN1B, SIRT3, SMAD3, KDM2B, RB1, SLC16A7, PHC1, KDM6B, GAPDH, MAP2K6, MECP2, H2AZ1, PEBP1, YPEL3, NDN, AIMP2, H3C15, SMC6, SMC5, PIM1, H4C12, ERF, PHC3, ULK3, RAD50, STAT1, ZMYND11, H3C11, TMEM140, CRTC1, PRKCD, HSPB1, SATB1, MKNK1, AGT, CDK2, DUSP6, PGR, PIN1, BACH1, DAXX, POT1, SRF, RBBP7, CEBPG, HBEGF, CTSD, MAPK7, H4C5, DNM1L, TOP1, WRN, NCAM1, BRD7, GJA1, PAX3, CD44, GADD45G, CAV1, SUN1, CNOT6, HMGA2, IL12B, RAF1, GPI, ING1, RRM1, MAP3K5, HIRA, H3C14, KIF2C, H4C16, ECRG4, CDC42, CXCL8, BRCA1, CKB, RBL1, LDLRAP1, MTOR, CBS, ARHGAP18, ANAPC11, SREBF1, KIT, AIM2, IRS1, TSLP, MAPK8, CHEK1, FOXA2, CENPA, MAP4K4, KL, ZMPSTE24, FOXA3, MCRS1, MAPKAPK3, SUZ12, CCNE2, CDK6, CSNK2A1, JAK2, H2AC19, EZH2, IGFBP7, CBX2, BCL2L1, RIT1, FIS1, H2AC20, MIF, PPM1D, UBC, MFN1, CCNA2, KAT6A, H2BC3
Column: ADVS-12-e17528-s002.xlsx-S6-Unnamed_5

Genes (236): ATG4D, EMC2, PGRMC1, MDM2, USP11, CHP1, BID, SMG9, PRKAA2, ZEB1, CTSB, GJA1, ALOXE3, TGFB1, PEX12, MTCH1, MAP1LC3A, METTL14, MYB, GPAT4, MIOX, NDRG1, ATF4, DLD, PRKCA, NRAS, CYB5R1, MAPK3, ACVR1B, GOT1, PIEZO1, TRIM46, IFNA8, IFNA2, EGLN2, PTPN6, IREB2, GSK3B, MFN2, ACO1, IL1B, PEX2, GRIA3, LGMN, AGPAT3, CGAS, GSTZ1, HMGB1, WWTR1, IFNA6, DPEP1, TP53, IDO1, SIRT1, SLC38A1, WIPI1, IFNA17, NR1D1, ACSF2, FBXW7, SOCS1, IDH1, NR1D2, ALOX5, TRIM21, GABARAPL1, SLC11A2, MDM4, SNX4, ACADSB, CDKN2A, CLTRN, OSBPL9, MAP3K11, MTDH, BRD7, CPEB1, TIMM9, SLC25A28, AQP8, SMAD7, MAPK9, KLF2, MMD, AQP5, IFNA5, CCDC6, MAPK8, ELOVL5, ATM, CYGB, MAPK14, ATG13, KDM6B, PIK3CA, LONP1, TBK1, SLC1A5, POR, EPAS1, TRIM26, DPP4, ATG3, NOX3, AGPS, HRAS, KDM5C, PPARG, BACH1, MLLT1, IFNA13, ULK2, EGFR, MIB2, ATF3, ADAM23, LIFR, STING1, SLC39A7, CYBB, ATG5, EGR1, TSC1, IFNA21, LIG3, SNX5, WIPI2, CIRBP, FADS1, LCE2C, TAFAZZIN, CHAC1, YAP1, IFNA1, FOXO4, PHF21A, CYP4F8, CDCA3, CFL1, DUOX2, KDM5A, PRKAA1, FADS2, AMN, YY1AP1, BRPF1, HIF1A, BAP1, GLS2, HILPDA, USP7, SELENOI, ATG7, LYRM1, TOR2A, PEX3, SNCA, TTPA, AQP3, PEBP1, ULK1, IFNA14, ELAVL1, FAR1, DUOX1, MAP3K14, SLC7A11, POM121L12, TFRC, IL6, IFNG, TF, YTHDC2, GABARAPL2, VDAC2, ACSL1, INTS2, LPIN1, TLR4, ATG16L1, CDO1, NCOA4, KMT2D, IFNA7, NOX1, IFNA10, PGD, QSOX1, RPL8, IFNA4, NOX4, LPCAT3, PHKG2, SCP2, AEBP2, ALOX12B, HDDC3, DDR2, IFNA16, DNAJB6, TFR2, TNFAIP3, ABCC1, KRAS, CS, TGFBR1, PEX6, COX4I2, PEX10, TIMP1, ALOX15B, CARS1, HMOX1, KEAP1, MYCN, SMPD1, PTEN, FLT3, MICU1, SAT1, MIB1, MAPK1, PAQR3, BECN1, CD82, G6PD, SIRT3, SLC39A14, ANO6, ACSL4, PANX1, ALOX12, DCAF7, NOX5, ALOX15, ATP5MC3
Column: ADVS-12-e17528-s002.xlsx-S6-Unnamed_6

Genes (196): JUN, NUPR1, PARP16, PLIN2, PROK2, DAZAP1, AR, TFAP2A, CHMP1A, CHMP5, TFRC, USP35, PDK4, NOS2, ETV4, MT1G, HIF1A, BMAL1, LAMP2, PARK7, VCP, SLC3A2, ENPP2, PARP8, SMPD1, RB1, ATF4, G6PD, PARP10, FZD7, RARRES2, PRDX1, CISD1, PRDX6, MS4A15, RICTOR, PRR5, GCH1, RELA, SIRT1, FGF21, SQSTM1, AHCY, BRD3, SIAH2, SENP1, PARP4, NR5A2, DECR1, ECH1, NEDD4, ATF2, ALDH3A2, ISCU, CA9, PANX2, PEDS1, OTUB1, FANCD2, FNDC5, PARP14, PARP9, NFS1, GPX4, SIRT3, LCN2, CBS, SREBF1, FTMT, BRD2, PARP12, NQO1, ABCC5, TMSB4X, MARCHF5, DHODH, CAV1, GOT1, PPARD, ARF6, RBMS1, BRD4, MAPKAP1, HSPA5, PPP1R13L, AKR1C3, NT5DC2, COPZ1, ZFP36, ENO3, RRM2, HSF1, BEX1, FH, FADS2, MUC1, TYRO3, HSPB1, TERT, PIK3CA, GDF15, ADIPOQ, FURIN, VDR, KLHDC3, ADAMTS13, TMBIM4, KDM4A, TXN, IDH2, MTOR, PARP6, PARP1, AKR1C2, TRIB2, NF2, PTPN18, SOX2, CAMKK2, PROM2, SESN2, FTL, PPARA, TF, HELLS, AKT1S1, NEDD4L, SIRT6, FTH1, PRKAA2, RPTOR, ACSL3, KIF20A, BCAT2, TP53, PDSS2, PML, CISD3, SUV39H1, SIRT2, AIFM2, NFE2L2, ACOT1, SRSF9, AKR1C1, BRDT, TFAM, GALNT14, PLA2G6, MTF1, GCLC, GSTM1, SCD, FABP4, MGST1, USP11, CISD2, STAT3, HMOX1, CREB5, P4HB, CHMP6, CD44, SLC40A1, SLC16A1, PARP11, VDAC2, CREB3, CDH1, SLC7A11, EZH2, TP63, PARP2, ASAH2, GLRX5, STK11, IL6, PARP3, TMSB4Y, PIR, NCOA3, KDM3B, CDC25A, CREB1, ABHD12, SRC, CDKN1A, MLST8, SREBF2, CP, PARP15, FXN, HCAR1, NR4A1, MEF2C, MPC1
Column: ADVS-12-e17528-s002.xlsx-S6-Unnamed_7

Genes (88): DDRGK1, ABCB10, ATF6B, DERL2, PACRG, PPP1R15B, TMTC4, PTPN2, HERPUD1, TMBIM6, MBTPS1, FICD, PARP16, WFS1, DAXX, ATF3, HSPA1A, TBL2, PPP1R15A, QRICH1, RHBDD1, BAG3, STC2, TMEM33, UFL1, VAPB, EIF2AK3, BOK, PIK3R1, YOD1, CTH, PTPN1, CREB3L1, HERPUD2, CREBZF, TMED2, PARP8, SERP1, BCL2L11, DNAJB9, SERP2, STUB1, PIGBOS1, NCK2, NFE2L2, AGR2, ERO1A, OPTN, UMOD, VCP, NCK1, HSPA5, ATF6, DNAJC10, ERMP1, HSPB8, BAK1, FGF21, COPS5, PARP6, ERLEC1, EIF2S1, ERN2, HSF1, SELENOS, ATF4, DDIT3, PRKN, AMFR, EIF2AK2, XBP1, CCND1, OS9, BAX, CDK5RAP3, DAB2IP, BFAR, DERL3, RACK1, CREB3, ERN1, MBTPS2, BHLHA15, DERL1, ABCA7, TM7SF3, RHBDD2, HSPD1
Column: ADVS-12-e17528-s002.xlsx-S6-Unnamed_8

Genes (2300): THEMIS2, YME1L1, LEPROT, ITGB1, TSPAN6, GNAS, TMEM200A, RPS27A, THBS4, SPCS3, SEMA5A, HS2ST1, PGM3, ADK, ENO1, PDLIM3, LGALS2, VSTM4, STRAP, PPP1R12A, SAR1B, DCAF8L2, C2CD2, MYO10, DUSP2, RPN2, RAB11FIP1, PPP4C, TAX1BP3, GPAA1, JAK1, ZDHHC7, PSMD12, CCR3, LRRC17, ALPL, PLAUR, DOCK4, HNRNPA0, RPS29, WNK3, MT2A, DLGAP1, CYBC1, YIPF3, HIPK3, LGALS3BP, TRAPPC3, CYBB, IER2, IGF2R, PAXBP1, FYB1, ARHGEF40, ARID1A, KLHL5, CITED1, TXNL4A, VCL, EIF4G3, IGFBP4, CUL4B, CTBP1, ARLN, DCAF10, TSC22D3, PLEKHM2, SLC16A3, PPP1R15B, VPS26A, NFE2L2, RPL7, DRC9, AGFG1, TIPARP, ATP6V1E1, TIMP2, SRF, MARK3, AJUBA, CNKSR3, SERTM1, NELL2, APH1A, TBC1D15, AGFG2, TSHZ2, MLF1, SHISA5, RBM6, KLF9, ECD, MAP7D1, DAG1, STXBP2, LYVE1, PAPSS2, C1QB, NRBP1, RACK1, TXN, ATP1B1, OLR1, INHBA, GRAMD1B, RPS3, LFNG, GSTP1, LHFPL2, BBS12, OSMR, FAM107B, JAK2, IRF2BPL, PPP2CA, ID2, GBP1, MALT1, C1QTNF1, ETV6, SMIM14, RLF, GADD45B, ANKRD42, TANC2, JAK3, TANC1, FGR, RPL35, TRIM8, RANBP6, CCKBR, ALOX5AP, CST3, UGP2, PACS1, DDIT4, RPN1, PHACTR1, RAPGEF2, GANAB, CD40LG, MOB3B, SLC31A1, SLC1A5, HM13, AMH, RUNX2, KLHL4, LDHB, ANLN, LAPTM4B, PDE4B, SNTB2, MAP4K3, YBX1, SH3BGRL, IGFBP5, HUWE1, ANK3, OLFML2B, STK17B, IGFBP7, SOCS3, CALHM2, CD300A, KLHDC8A, NFE2L1, ZSWIM6, MAPRE1, TMEM59, CHKA, IPO7, PTPN18, RPL3, H1-0, ATP5MC2, DHCR24, GATM, PHACTR4, FCGR3B, RAP1A, ESYT2, PEG3, KIF1B, MAPK6, WBP11, TGIF2, TRIM44, FDPS, AHCTF1, YTHDC1, PPIF, CCNL1, KLF7, PTPRE, CORO1C, STARD4, HLA-DRB5, MGST1, ZMYND8, DESI2, PSMC5, MAP3K2, TUBA1A, BST1, RNF144B, ZC3H14, COL15A1, FCGR2B, SREBF1, HSP90AB1, GLDN, HS6ST1, TBC1D5, MS4A7, SELPLG, RBM39, SEMA4D, FHL2, RNF11, USP10, BST2, ATF6, YBX3, MRPL20, RNASE1, STAR, REEP6, ATXN1, PLP1, PRDX5, ETHE1, WSB1, CFI, UAP1, GALNT2, CXCR1, FAT1, SAMD3, P2RY13, MRO, CYP4F3, KDM3A, LCOR, HLA-F, SET, SLC20A1, LDLRAD3, DNM2, ITPKC, VAMP8, THBD, APBB1IP, LMNA, RPS26, MRC1, PHEX, HSPB6, PIM2, RPS17, CHD2, GPX4, IRF2BP2, ZNF331, TBC1D23, CLDN1, CALHM6, CDC42SE1, COBLL1, FXYD5, NRP1, CCT2, TMX3, FER, MAT2A, PTAFR, FBXO42, SLC12A2, IFITM3, TRIB1, ELL2, ATAD2, SUPT3H, HBP1, GXYLT1, HSPA1B, BZW1, TXNRD1, BCL10, TUBA1C, FCN1, GNA13, STAT5A, QSOX1, KBTBD2, COMMD6, PRLR, LDLR, LTAP1, STK24, SLC38A2, RAB21, NAIP, PPM1L, SPOCK2, RPL24, NRIP1, GRN, ST8SIA1, STN1, NNMT, PEAK1, LIPN, RAB1A, TES, FHIT, GIMAP4, PPDPF, DYNLT3, LHFPL6, IL32, VEGFA, JUNB, SLC12A8, RFX2, CMAS, CTTN, NBPF14, ABCC4, SMCHD1, KLHL15, DOK5, SLIRP, CLEC10A, LCP2, COLEC12, CAB39, RPS12, AMD1, PTPRK, IRF1, DDT, BASP1, FAM168B, TMEM37, PKM, UFM1, ZNF516, ATP6V1D, NCLN, IDH3A, ENOSF1, CHLSN, TOP2B, NAP1L1, IPO5, RRS1, HDHD3, GNPTAB, DDR1, CHIC2, MPEG1, ECHS1, ING2, DDX60L, DOCK10, RTN4, DNAJC27, DENND4A, C1QA, RGS1, LAMTOR1, SSR2, SPTY2D1, C8orf33, ENSA, SH3KBP1, PELI2, UBA1, BTAF1, KIAA1958, FAM78A, KDM4C, STIP1, RFFL, MAN2A1, LPCAT2, LRAT, SCLT1, ALDH1A2, AMMECR1, RGCC, PDCD4, HK2, IMMP2L, HMGA1, TANK, HSPA1A, EEF1B2, KCNMA1, DGAT2, ZSWIM5, SHKBP1, CCNI, ATP1B3, RPL8, HNRNPLL, PPARD, SPARC, HRH2, ADAMTS1, SIRPB2, TACC1, PAPOLA, GLUD1, RANBP2, NHSL2, CYB5A, BET1L, DSG2, SEC24D, PLA2G4A, LPGAT1, JAML, SNRK, SOX9, RPS7, PTPN4, SOS2, H1-10, MT1E, WDR82, MBD6, PPP1R14B, RAPGEF4, CD55, PLAT, PRPSAP1, C1orf162, RNASE2, TSKU, GPAT4, MICU2, HLA-E, NCOA7, VSIG4, IBTK, ERRFI1, TSPAN14, NOLC1, SERPINA5, RNASET2, CAV1, RAN, FCGR1A, RB1CC1, CDC42EP4, PTTG1IP, HLA-A, CYP11A1, TAF15, CLSTN2, PID1, ACTB, SLC25A5, THRAP3, CYLD, PSMD13, BPNT2, SMG1, ZFPM2, LYZ, MSI2, PIGS, LENG8, TKT, COPZ1, CAST, PATL1, ASAP1, IFITM1, CYCS, BNIP2, PSMD8, VDAC1, RELB, APMAP, AKAP10, HMOX1, CASK, SQLE, EDEM1, MCM6, ADAP2, DAPL1, ANKLE2, FAM117B, BTBD3, EXOC4, SORL1, EIF2S1, PIK3IP1, NOP56, SIRPB1, MYO9A, TMEM41B, EEF1A1, CAPZA2, RBPMS, TAF4B, RPS10, CHMP1B, MAGED2, ZNF69, CKAP4, COX6A1, INTS6, SLC71A2, PTPRM, SRRM2, CUL3, ZNF644, CPPED1, GCLM, PIM3, TMBIM1, FASN, MS4A4A, DDR2, SOCS5, PBX2, ICAM3, FCGR3A, TMEM150C, REL, HNRNPA3, ZBTB21, TOP1, RPLP0, MAPK1, HEG1, STAT6, USO1, RIMS4, TFCP2, FAM110C, RPS21, RRBP1, KCTD15, DNAJB9, ADNP, GADD45A, DDX3X, NPTN, PRMT2, NDUFS3, PGAP1, RIPOR2, EMP1, LRIG1, SELL, TAF2, RPL31, CCL4, RNASE6, N4BP2L2, CCSER2, PDP1, SFRP5, RYBP, GRIK1, PLB1, ABHD5, RPL23, SERPINE2, SIN3A, SOWAHC, SSB, DDIT4L, DCTN4, TMEM131, VIM, VAT1, MBNL2, UQCRFS1, ITPRIPL2, EMD, CDC42, RPS15A, CDH2, GPC6, MAP4K5, SSR3, CTNNBL1, MT-ND3, DRAM1, POLR2B, ETF1, CTNNB1, PPP1CA, COX8A, PPP1R13B, GPCPD1, RPL10A, PHF10, MAOB, CACNA2D1, CCDC122, ARL5B, CCT5, PRDX4, CST7, NRBF2, VCP, TP53INP2, ZEB2, CYP19A1, CALB2, ATP2B4, ANOS1, FJX1, CD48, TM4SF1, USP9X, OXTR, USP15, FLNB, TMEM258, P4HB, SPRR2F, VPS37B, ETNK1, EDN2, ATP2B1, FRMD8, FUT4, SMAD4, CHST1, RFX3, SURF4, LAMA3, SEMA6A, CCZ1, CDC50A, FMR1, VCAN, CRADD, UBE2S, HSPD1, TSPAN12, CRHBP, SCD, MNDA, PUF60, ARHGAP24, AKT3, IMPA2, ARGLU1, KCNJ2, EIF5A, EIF3H, NMI, MEX3B, PLEK, PPARG, RPL7A, ATP6V0B, SCD5, DUSP6, PRSS23, PNP, RIMS2, ZNHIT1, MCL1, TCF25, TLE5, IFNGR1, SCARB2, STK25, NFKBIA, COX7C, RNF213, SRSF9, ADCY9, RPS6, CORO1A, SLC49A4, GBP2, GOLGB1, BCL11A, PFDN5, DCBLD2, SREK1, RHOU, PTPN11, S100A4, RBMS3, TAX1BP1, CFL2, FPGS, MAN1A1, CTSS, CAMK2D, SELENOP, LAMTOR2, GNAI2, ABHD2, BHLHE40, RPS6KA5, FHOD3, COTL1, UTP11, MTCL2, KDM6B, DDA1, S100B, HTRA3, NCEH1, ADAM23, FRS2, ATP5F1A, RNF145, ANTXR1, C11orf96, CD8A, WDR7, RPL6, SELENOI, DGUOK, RAC2, IL1RN, PDS5A, RNF187, FLRT2, TNFRSF11A, EHD1, TNFAIP3, ANKRD22, TM9SF3, RPL18, FRYL, FNDC4, ELF4, KRT8, CISD2, NIBAN1, OAZ1, ST6GAL2, INHA, DIP2C, CHL1, APRT, RAP1B, SLC25A3, CYB5R3, PHLDA1, AKIRIN1, ABL1, CKB, FHL1, NUCB2, A2M, SAMSN1, GTPBP4, NOP58, DNAJC3, PPM1F, PRKN, FAF1, HMGN1, ST3GAL1, ELK4, AP3B1, COL6A3, PPP1R13L, TTLL5, SIK3, OSM, SLC16A7, NAGK, UBA52, GSTA4, MARCHF3, PLEKHB2, LCORL, SLC25A33, EIF1AD, NAF1, ITGB5, ATP11A, C1QC, TEAD1, EPHX1, FOXN2, ITPR1, TLE3, EHBP1, IFI27, COXFA4, DDX39B, EVI5, LSAMP, DDX10, ECE1, GSN, COMT, ERBB4, MYZAP, G3BP2, IDH3B, YAP1, SFRP4, HMCN1, NR1D2, SAMD4A, RBM47, USP32, SREBF2, RPL34, MRPL51, DACH1, COX5A, ARMCX3, SLPI, ZKSCAN1, MARCKS, WDR44, SUSD4, FAS, GPC4, EIF3A, GALNT1, SDCBP, TRANK1, USP16, EMP2, TNFSF13B, IGFBP2, RASD1, ARHGDIA, SGK1, SLC25A6, TCP1, HLA-DMB, RIOK3, STEAP4, MMP19, MOBP, CD177, CTNNA1, TPST1, MAPK1IP1L, HADHB, SEMA4B, FEZ2, AKIRIN2, CD52, TMEM154, FKBP10, BEX1, SEC24A, LMBR1L, ARID1B, HMGCR, TIMP3, CDC73, TIMP1, FKBP9, RPRD1B, KIFBP, RPLP1, SPSB1, ACE, EPS8, PRKDC, ARHGAP17, ID4, FADS1, MT-ND4L, IDI1, PTGS2, TRIM24, TMPO, ZMPSTE24, ALDH3A2, TMEM91, RPL11, UTP20, OSCAR, PIP4P2, CXCL2, HLA-DRA, E2F7, SMARCA1, KIAA0232, COL4A4, TP53BP2, C1R, RAB7A, CD99, ACSM3, LBH, FAM13B, CEBPB, TCF12, NECTIN1, SIMC1, AASS, BCAT1, WHRN, ZFP36L1, ARHGEF28, SERF2, FBXL20, PANK3, ANXA1, KCNE3, JMJD1C, SDE2, TCF7, MT-ND5, FNBP1, ZNF774, HPCAL4, TSPAN3, PRKX, CXCR4, SNCA, TMSB10, TRAPPC1, WWOX, CENPK, RHOB, EWSR1, OCIAD2, GOLPH3, HMGN3, RERE, GNB2, PSMD14, EGR3, ZFAND6, FIBIN, SCAF11, NCF2, CACYBP, ARFGAP3, FCHSD2, PPIB, LAPTM5, NPTX2, S100A16, USP12, RAB31, LIMK2, ARF6, TMEM170B, SCARB1, HEBP1, SLC16A1, PCM1, MKLN1, SNX6, EIF3B, TMED5, GABARAPL2, TMED9, ZNF407, ZNF281, MBNL1, PSD3, RBBP6, RALGAPA1, FN1, FAM86B1, KLF2, PLAAT3, LRRC8B, CLIC4, TPI1, CNN3, LDHA, OSTF1, SPRED1, PLD3, SLC2A14, PTPRG, PAFAH1B1, CREM, ETS2, SACS, LATS2, PPM1H, MRTFA, SERTAD2, DUSP4, ZRANB1, KLF6, DPY19L3, ZC3H12C, B3GNT5, FUNDC2, ANKRD28, CBFB, RRAD, PARM1, NFAM1, FYN, DYRK1A, SERPINB2, AGTPBP1, DNAJC7, PCSK6, NME4, IER3, SPRED2, ETV3, REPS1, UBE2QL1, SLC39A14, TUBB, TCAF1, R3HDM4, B2M, CHSY1, FGF10, CRISPLD2, SNX13, ARPC4, CAMK1D, ACP3, AHNAK, EXOSC6, GGA2, ATP6V1A, TNFSF12, SLC7A8, NDUFA9, PDIA3, LILRA5, MGST3, TNFRSF1B, ZNF451, CLTC, NUP153, AFF2, HNRNPC, NFE2L3, CLU, SRP9, BTG2, MYL9, RBP1, RPL4, SPINT2, TMBIM6, RPS16, CANX, FBXL17, VPS13B, SRP14, CAPZA1, SEC24B, TNFRSF12A, NONO, COPS2, FNDC3B, FTH1, CHST3, CDA, ATN1, ABLIM1, POLR2A, S100A9, NOL10, PSMB3, TRIP12, EFNB2, JUND, ANXA4, CEBPD, OLA1, SF3A1, KPNA4, QTMAN, CDC37, OSBPL6, OPTN, MTARC1, EREG, CD9, TAOK3, UGDH, CDC123, MARVELD1, NR4A1, RGL1, ECT2, SSBP2, ERBIN, COL5A2, OSGIN2, RPL36, UBXN8, ARB2A, PDIA6, DIS3, TLL2, HMGCS1, SLC15A4, SIRT1, DENND4C, NDRG2, ARSD, TUBA1B, AADAC, NPY2R, RPL15, G0S2, EPB41L3, CPEB4, HSPB1, MOB3A, MAP1A, IL10, EIF5, GNAI1, BCLAF1, PMAIP1, MIDEAS, SEC31A, IFI6, LGALS9, CACNA1C, POR, KCNT2, CFH, VAMP2, PHTF2, RAD23A, ACVR1B, TLNRD1, CXCL8, FUBP3, ANXA5, PABIR2, TAB2, RNF44, UCHL1, RPS14, SLC9D1, CCZ1B, NUP214, TMED2, ABCA1, USP47, ZYX, RORA, SCOC, ATP2A2, HSPA6, RER1, HSPA5, CD163, ZDHHC20, LAIR1, COPS8, HECA, LSM4, SUZ12, TUT7, CNN2, RPS25, MAPK14, GATA6, NCOA2, RPS15, LPAR2, EIF4EBP2, PRP4K, AVPI1, CBX5, SECTM1, SLC39A8, MYH9, MTTP, AP2M1, TNF, EXOC6B, SLC35F5, HDAC4, CCNK, NR4A2, DIAPH2, SRGN, PNPLA2, MT-ATP6, HSP90B1, VNN2, RPL22L1, PRELID1, ZNF609, EIF4B, YPEL3, CTSB, HAPSTR1, DSP, FOXO3, SCFD1, BIN3, UBE2L3, KCNK6, MYL6, ELOB, NAMPT, SIGLEC10, SLC47A1, ARHGAP12, YTHDF3, BNIP3, RAB18, CAMK2G, PLAGL1, COL4A1, GPSM3, RASA2, ARHGAP6, VWC2, CBLB, MSRB1, EGR2, MAFF, CRIM1, GMFG, TM7SF2, ADAM10, SIPA1L1, CDKN1A, PIK3CD, CCDC200, RPL19, VAMP3, ZFP36, NREP, SMU1, ANKRD13C, NR4A3, TMOD3, MAP1B, ELK1, CD59, MIDN, UBE2R2, JAM2, PEG10, RAPH1, WDFY2, NAV2, VPS13A, SEMA3A, LRG1, SRSF11, BMPR2, ZNRF2, SKIL, GCA, TRIM56, COQ10B, UBAP1, RPL38, DDB1, CHST7, YWHAG, EFEMP1, COL4A2, C1orf141, SRSF10, EIF1, HDAC7, IL6R, LMBR1, RASSF8, LOC400499, NPC2, STT3B, CHP1, TBCA, RPL13, ZFP36L2, USP34, ARPC2, DENND5A, IQGAP2, TNIK, ZFAND3, SEC14L1, RBM22, S100A8, ARL8B, SNRPF, ITGA2, EEIG2, DIRAS3, RPSA, YPEL5, LRMDA, HLA-DQA2, APEX1, LTA4H, SAT1, CHMP2A, INSIG1, NOS2, SCYL2, SDF4, ATF1, MGAT4B, RNF149, PGLYRP1, RCL1, HSPH1, KCNK3, BSG, SETD2, IVNS1ABP, HIPK1, PPP6R2, CTDSP1, POLDIP2, CHMP1A, ARID5B, SHLD2, ABCA6, MARCKSL1, PMVK, RPL9, IFIT3, TSR3, EIF4G2, SH3GLB1, FBXW11, SUN2, ACADVL, PLP2, JMJD6, UBE2N, SEPTIN9, NACA, SMYD3, RHOA, PRKCD, ODR4, CSPP1, PFKFB3, TAPT1, PITPNM1, SNAPC1, FOXN3, RASGRP4, ATP5MF, NLRP12, AHSA1, SRSF1, WSB2, SOS1, TNKS, MYOF, PPP1R15A, IL2RB, LILRB3, APOBR, ATP1A1, HCAR3, WNT5A, CNDP2, TPST2, LMCD1, JTB, UBQLN1, RPS11, EIF1B, PHB2, PTMA, SOAT1, FRMD6, S100A12, DUSP16, NCAPG, RCN1, LRP8, WTAP, SORT1, MRFAP1, MAVS, EIF3E, LIMS1, TWF1, FGFBP2, TSPAN7, PAPPA, FAM91A1, RFLNB, ROBO1, PER1, PABPN1, EPSTI1, SKP1, DKK3, AKT1, RPL22, MAPKAPK2, PGD, KIAA0319L, F3, MYO1B, MT1M, CCL5, BAMBI, METTL9, FGL2, ZMYND11, FST, GRINA, SETDB2, RHBDD2, EHD2, STAU1, CAP1, SNX18, SZRD1, S1PR1, CHURC1, MT-ND6, ANP32E, MORF4L2, ZNF738, PDGFC, NPAS2, TPM3, PCGF5, OTUD4, IGF2BP2, ARHGEF12, SERINC1, RASSF3, PDK3, HSPA8, SRP72, FOS, ARID3B, CSRNP1, TTC28, NRCAM, SMAD3, MARCHF6, NEBL, PCBP2, SOX5, RRP12, SPRY2, BLTP1, MYO1D, WEE1, BTG1, PSMD1, DUOX2, LPP, CLEC12A, FOLR3, PPTC7, TFRC, NFAT5, TBC1D9, RPL36AL, TTC27, TCEAL9, VCAM1, LIPA, MT-CO2, TAGLN2, SAMD4B, MAP3K13, SAMD8, SAV1, MACO1, LSP1, PORCN, SPI1, RAD51C, CXXC5, MGARP, TAB3, TMEM165, SPTBN1, PRDM2, KCTD8, PRKACA, ITGAV, GAB2, PCNX1, KLF3, RPS18, MPZL1, PHF11, REEP5, P2RX4, TASOR, TXNDC11, PPP2R2A, TASOR2, LRRC58, SQSTM1, DEPP1, CD83, WAS, CXCR2, RPS6KA3, NDP, DUSP5, ARF3, GPX3, EMB, KLF10, NDUFAB1, USP24, BCL6, CDK19, EIF4H, UPF3A, RPS20, ZBTB7A, SLC6A6, LAMC1, DNTTIP2, RARA, CEP19, NADK, AFF4, SSX2IP, ALAS1, PSMB7, DDOST, RASL11A, NUP58, MRPL21, COX6C, SLC2A3, HSD3B2, CD82, RHEB, RCAN1, DNAJA1, DDX21, PXN, FSHR, NCF4, TSC22D1, MYADM, EML4, AP1G1, EMP3, HSD11B1, IQGAP1, AGO3, USP14, SORD, USP36, ABL2, PTPN1, EXT1, RUNX1, SAP30L, C7, PINK1, SOCS4, AP2S1, RSRC1, RPS13, RPL37, MAP9, IAH1, PLEKHG3, OXR1, SELENOS, RPL14, LRP5, ANKH, RPS9, COX5B, TXNIP, DNM1L, VMP1, CSNK1E, ARAP3, KIF23, HLA-DRB1, OSBPL8, HSPG2, SLC3A2, NT5DC3, CAMK2N1, TSC22D2, AOAH, PRKAR2B, KPNB1, H1-2, ARIH1, MORF4L1, BTF3, HES1, TNRC18, SF3B4, PPM1B, LAMP1, CD93, TMEM43, CRY1, ZNF275, GLT1D1, ZBTB43, SNX9, DUSP1, CSF2RB, NDRG4, CARHSP1, NPIPB5, UROD, RHOQ, STX11, RSRC2, XRN2, MAP1LC3B, FGF12, CAPZB, RBPJ, CNOT6L, SNRPG, H3-3A, YWHAZ, GZMB, CCL4L2, CSDE1, IFI16, SLC4A7, RBM42, GNS, KIAA0825, RPLP2, CD2AP, KCNG1, PRICKLE1, PDZD8, DNAJB1, ARHGAP42, USP53, UBXN4, TALDO1, LILRA2, CDH11, ELOVL5, RPS3A, PAK2, TNFSF11, TBXAS1, RMDN2, RRN3, HNRNPH1, TMSB4X, DHRS3, FTL, CALM1, FAM131A, CIRBP, PRMT1, CSNK1A1, KDM6A, PRKD1, ATAD1, WWTR1, S100A6, HLA-C, DAP3, STAT3, FRAT1, SMARCA4, LRRC25, SLC25A37, FOLR2, PITPNB, CLIC1, RALY, FBXO5, ATP5MC3, STAG1, CCND3, IFI44L, ABTB1, MCC, MAML2, GNAQ, VTI1A, MYDGF, PPP1CB, GPR63, COL4A3, MPHOSPH6, SOX4, HS3ST1, ATP6AP1, TENT5A, FGG, HSD11B2, MAFB, TNFRSF1A, IFITM2, EAF1, RHOBTB3, DCLK1, RAB11FIP5, CLMP, PDE4DIP, SOD2, PLEKHH2, MEF2A, UBR4, RPL39, GPR183, ARPC1B, PLXDC2, SPCS1, MAPK8, PAN3, MSN, LARP4B, PAG1, PTHLH, MED14, GAPDH, ATF6B, SORBS2, ACTG1, CTDSP2, CPD, MBD5, OAZ2, ADAM9, TBL1X, NUP98, VPS41, RNF19A, POMP, TMEM97, BIRC6, CHD1, KDM5A, ANKRD13A, RPS24, PICALM, TM7SF3, SYAP1, FRMD4A, EZR, KTN1, HSP90AA1, DDX5, FKBP11, BMPR1B, RPL37A, APPL2, YES1, EPDR1, FAM20A, CTSD, ANXA2, PDE8A, PRRG1, SIGLEC14, DNAJC1, MT-ATP8, TLK1, SPAG9, AXL, OTUD1, ADAM17, MAPRE2, HSD17B1, LAMA2, CNPY2, USP3, GPR160, MGAT5, XYLT1, TRAM1, USP22, BABAM2, ARHGAP32, GNAI3, CCDC47, KRAS, PSME4, COX7A2, NF1, ITGA1, LGALS8, SLC30A1, MLF2, FEM1C, SGMS1, MAGI2, PIP4K2A, DPM1, EIF3F, LPIN2, C6orf62, RPS6KC1, PI4KA, PRKCA, SMC5, TLE1, CAMTA1, TAP1, RAC1, COMMD1, ARPC1A, TMEM120A, GLS, MID1IP1, RAB11B, ACSL3, SERPINB1, PIK3CG, CD47, FBRS, PADI2, DYSF, UBC, COX17, ACAN, ABO, RPL28, PDLIM5, MINDY2, SUCO, ARL6IP1, CST2, CDV3, PSMB6, MAP3K5, RIPK2, RCSD1, AMOTL1, JARID2, RPS2, CSF3R, SSR4, IRF9, DST, H3-3B, CAVIN1, YWHAE, TPP2, SDC4, FDX1, RPL21, CFL1, MDH1, MARCO, MT-CO3, B4GALT5, CAPNS1, TRPC4AP, S1PR3, CD14, SLC25A39, APOC1, ANPEP, L3MBTL4, RNF7, GPHN, BRAF, MAP3K8, GSK3B, NEK7, ARL4C, C16orf54, LGALS1, ILK, PIK3C2A, CDC25B, B4GALT1, KIF13B, GPAT3, IL17RA, SBDS, SLC1A4, HTRA1, CCBE1, HNRNPA1, PABPC1, PPM1A, WDR45, PDLIM7, PADI4, DBNL, CPM, DERA, CARD8, ASCC3, RPRD1A, MSR1, MGAT1, WDR26, CDK2AP2, CTSL, IL4R, NAA50, FLI1, GJA5, KHDRBS1, RPL36A, MT-CO1, SEMA4A, EHD4, ABI1, SELENOK, PHYKPL, PXDN, ADAMTS18, HSD17B12, ENC1, FOXP1, STRN3, CNTNAP3, DHX15, MIF, ADAMTS9, OPA1, ITGB2, AUTS2, NEDD9, ADCK2, RAB8B, HILPDA, AMFR, PTBP3, TMEM167A, CIB1, GLIPR2, MTMR2, CD37, SERPINH1, TFE3, APLP2, GIMAP8, NCKAP1, PWWP2A, ATP2C1, IL7R, PAM, C1S, SYVN1, PLCB1, SAT2, SLC7A5, TUBB6, TRPC1, PSMC4, FRMD4B, NFKB1, YWHAQ, LONRF2, PLIN3, SRPK2, PSTPIP2, SLC25A25, SCAP, PPP4R1, ERAP2, DAB2, OXSR1, HLA-DPA1, MXI1, AHCY, REV3L, HIF1A, SRPX, PTPRD, CSGALNACT2, RPS19, ROMO1, GPR27, RPL23A, RHOBTB1, FBXO7, ARHGAP21, STMN1, HOPX, PTGES, SAMHD1, TPP1, USP13, TFPI2, NR5A2, CYRIA, MBOAT7, AREG, WDTC1, RPGR, SMIM3, ATP5F1E, RPL32, SC5D, NDEL1, NINJ1, TTC3, RPL13A, DHX9, MYC, ARRDC3, ACTR3, SEC11A, PROK2, GREB1L, SOBP, MAP2K4, LPL, PPA1, SLC19A2, SULF2, TAOK1, TFPI, BCL2A1, WFS1, GOLT1B, KLHL18, SMARCA5, ATP13A3, WDR1, CNOT2, PDK1, TNFAIP2, CD74, MED13, DBF4, DENND2B, LHCGR, PELI1, MMP25, ST3GAL2, CALM3, LGALS3, SRRT, KANK1, ATXN7, USPL1, GBP5, LRRFIP2, INSR, RGS2, AEBP2, BLOC1S6, GSR, PPP3CA, TET3, UNC5C, RSBN1, CAMSAP2, ARID4A, SGMS2, HLA-DQA1, CYC1, IL1B, ABCC3, FCAR, TMEM205, SYNE1, ZFC3H1, SIRPA, PPP4R3A, LMTK1, RPS28, ANKRD10, HERC1, STARD13, TOB1, STK3, CAPN2, RASGEF1B, CKS2, SLC7A7, ABRACL, UQCRB, TMF1, MAGED1, FLOT1, PALM2AKAP2, SRSF5, PRDX1, STAB1, RPS5, LRRFIP1, UQCRC1, CHRM3, MTA1, PLIN2, PGRMC2, EPC2, CD81, SERPINE1, CD276, GSTM3, SEM1, PDLIM1, GLI3, EGR1, TPM4, MXRA7, CMIP, ZCCHC14, DPH3, TNFSF10, LUC7L3, SLAIN2, MDM2, MRPS18C, TLN1, ATF3, TRMT112, CTSV, ZFAND5, HNRNPH2, RABGAP1L, ARL4A, MOB1A, PSAP, IDH1, LIMD2, CD24, CD58, TMCC3, NFIC, HINT1, POLG2, ST6GAL1, RBBP7, CTNNAL1, ITPR2, FBXO11, NOMO1, CHORDC1, CMTM6, NFIL3, PYGL, PNPLA8, SETX, HEXB, ENG, GIMAP7, GNG2, CLEC4E, TLR2, CCDC59, NCOA4, RPS27, VPS35, FKBP8, EIF2AK3, RASSF2, CMTM3, EIF4A2, ENTPD6, GCLC, SMC6, IL6ST, CCR2, SINHCAF, MTPN, RDX, CLINT1, UHRF2, ATG5, BACH1, THBS1, RPL35A, RPL30, SIGLEC11, KLF4, ANO6, RPL27A, PSMA3, TGM2, RNF13, RPS8, XAF1, SPATS2L, RASAL2, IL18, RAB22A, GNG12, IGF1R, ARHGDIB, PYCR2, OSBPL1A, PANX1, LAT2, PXYLP1, FNDC3A, FKBP5, ZDHHC17, STXBP3, ELL, LGR4, STEAP1, MYL12B, HELZ, RPL26, UBA6, RAPGEF1, HSDL2, MT-ND2, PLCXD3, ITPRID2, PAPSS1, SLC16A9, ISG15, ENAH, ZC3HAV1, CITED4, RPS23, CD164, CDKN2D, BCL3, TOMM7, SERINC3, ATP6V1B2, RICTOR, ACSL4, SLA, GPX1, HABP4, CYB5B, GRK6, MYLIP, ZNF267, RPL41, PPIL4, VAPA, EML5, NFKBIZ, ZBTB2, ARL15, ARPC3, DPYD, EFHD2, HLA-B, SELENOW, TMEM98, MEGF9, KIAA0930, SH3BGRL3, PIM1, PBX1, CLDND1, ERP29, IFNGR2, EIF2A, CTPS1, ARHGEF7, NUMA1, ZBTB11, HSPE1, RBFOX1, MYH11, SCO2, XPO6, UBE2K, GALM, ARHGEF6, LAPTM4A, ALKAL2, DPP4, IRS2, PRR15, PRDM1, ST3GAL4, GASK1B, AKAP13, ATF2, USP31, LUM, R3HDM2, FOSB, TMEM208, BRI3, CHCHD10, RNF14, ABHD18, TGFBR3, ADAM8
Column: ADVS-12-e17528-s002.xlsx-S12-Unnamed_6

Paper: PMC12362736
